Paper: PMC12297364
Gene lists read by software from the paper's tables and supplementary files (Rummagene). Names were converted to human gene symbols, whatever the organism studied; row order is not kept.

Column: 41467_2025_62178_MOESM9_ESM.xlsx-Supp_Data_6-Supplementary_Data_6_Gene_Ontology_enrichment_analysis_for_genes_from_15_clusters
Genes (10): C12orf57 C2 C3 C4A C5 C6 C7 C9 PLAC8 SUPT20H
